Gene lists read by software from the paper's tables and supplementary files (Rummagene). Names were converted to human gene symbols, whatever the organism studied; row order is not kept.

Genes (6): FTO, IGF2BP3, METTL14, METTL3, YTHDC2, YTHDF2
Column: ijbsv19p1748.nxml--m6a_regulation
Caption: based on PCD and m6A may solve some existing problems in anti-cancer therapies (Table **3**)  The potential clinical application of m6A-modified PCDPDL1COL10A1HMGB1PDK1TRAF1microRNA-221-3pLncRNA CASC8TRIM11lncRNA SNHG17miR-146a-5pPD-1β-elemeneFOXO3FGFR4miR-4443

Genes (5): ALKBH5, FTO, IGF2BP1, METTL14, METTL3
Column: ijbsv19p1748.nxml--M6A_associated

Genes (8): CD274, COL10A1, FGFR4, FOXO3, HMGB1, PDK1, TRAF1, TRIM11
Column: ijbsv19p1748.nxml--Target_gene

Paper: PMC10092764
